Gene lists read by software from the paper's tables and supplementary files (Rummagene). Names were converted to human gene symbols, whatever the organism studied; row order is not kept.

Genes (7): CD34, CD44, ITGB1, NT5E, PECAM1, PTPRC, THY1
Column: biomolecules-11-00464.nxml--CD_Markers
Caption: Z08/p7. We analyzed the reduced number of CD markers to confirm the mesenchymal origin. **Table 3**  Median percentage of cells positively expressing tested CD markersCD29CD31CD34CD44CD45CD73CD90

Paper: PMC8035981
